Paper: PMC9167922
Source: Rummagene, which extracts columns of genes from supplementary tables. Genes are given as human symbols even where the study used another organism, and not in the table's order.

Column: fncel-16-890827.nxml--Unnamed_1
Caption: housekeeping control, and showed a relative fold change. The used primers are listed in **Table 1**  Primers used in the real-time reactionPMCA1PMCA2PMCA4NMDAR1NMDAR2aNMDAR2bGAPDH
Genes (5): GAPDH, ATP2B4, ATP2B1, GRIN1, ATP2B2
